Gene lists read by software from the paper's tables and supplementary files (Rummagene). Names were converted to human gene symbols, whatever the organism studied; row order is not kept.

Genes (10): ENPEP, APOA4, DDX23, SMS, SUCLA2, OPTN, DLST, CLU, HP, APOC1
Column: 1559-0275-10-14.pdf-1-Gene

Genes (10): PRDX2, S100A7, PRTN3, S100A9, AZU1, ELANE, SACM1L, LCN1, CTSG, ANXA1
Column: 1559-0275-10-14.pdf-2-Gene_symbol

Paper: PMC3879382
